Paper: PMC9490964
Source: Rummagene, which extracts columns of genes from supplementary tables. Genes are given as human symbols even where the study used another organism, and not in the table's order.

Column: 12931_2022_2182_MOESM4_ESM.docx-0-mRNA
Caption: databases mentioned in methods. All of these RNA pairs were demonstrated in Additional file **4**  Additional file 4: Table S5. Pairs of mRNA-miRNA predicted by TargetScan. Table S6. Pairs of lncRNA-miRNA predicted by miRcode. Table S7. Pairs of circRNA-miRNA predicted by starBase
Genes (32): ABI3BP, AP1AR, AREL1, B3GALNT2, CARMIL1, CCR7, CD151, CD69, CDCA7L, CMTM7, CNOT8, CXCL8, F2RL1, FBXO3, GNS, HEG1, IL18BP, ITGA5, KIAA1217, MBD6, MRGBP, NPAS2, OSTM1, RBBP8, SART3, SGTA, SLC24A3, SRPK1, THTPA, ZNF200, ZNF274, ZNF514

Column: 12931_2022_2182_MOESM6_ESM.docx-0-Gene_Symbol; 12931_2022_2182_MOESM6_ESM.docx-1-Single-cell_Transcriptome
Caption: DEGs between patients with COPD and healthy controls, of which 104 were upregulated and 3**6**  Additional file 6: Table S8. Single-cell differentially expressed mRNA in overall cells between COPD patient and healthy control. Table S9. Gene list for construction of protein–protein interaction network
Genes (133): ACTB, ADGRG1, AFF3, AIF1, ANXA1, ANXA2, ANXA5, APLP2, BANK1, BCL2A1, C12orf75, CCL3, CCL3L1, CCL4L2, CCL5, CD247, CD302, CD37, CD63, CD79A, CD79B, CEBPB, CEBPD, CFD, CLEC12A, CLIC3, CMC1, CPVL, CSF3R, CST3, CST7, CTSD, CTSS, CTSW, CX3CR1, CXCL2, CXCL8, DTHD1, DUSP6, EREG, FCER1G, FCER2, FCGR3A, FCN1, FCRL1, FGFBP2, FGL2, FGR, G0S2, GABARAP, GAPDH, GNLY, GNPTAB, GSTP1, GZMA, GZMB, GZMH, HBA1, HBA2, HBB, HOPX, ID2, IER3, IFNG, IL1B, IL2RB, ITGAM, JUNB, KLF4, KLRC2, KLRD1, KLRF1, LAIR2, LDHB, LEF1, LGALS1, LGALS3, LTB, LYZ, MAFB, MAL, MAP2K3, MAP3K8, MCL1, MEF2C, METRNL, MNDA, MS4A1, MYBL1, NAMPT, NKG7, NLRP3, NPM1, PF4V1, PLAUR, PSAP, PTGDS, PTGS2, PTPRE, PYCARD, RALGPS2, RNF19B, RPL10, RPL39, RPLP1, RPS12, RPS13, RPS18, RPS23, RPS28, RPS8, S100A10, S100A11, S100A12, S100A4, S100A6, S100A8, S100A9, S1PR5, SAT1, SERPINA1, SERPINB1, SOD2, SPON2, SRGN, TGFBR3, THBS1, TNFRSF13C, TRIB1, TTN, TYROBP, VCAN, VEGFA

Column: 12931_2022_2182_MOESM6_ESM.docx-1-Exosome_Transcriptome; 12931_2022_2182_MOESM2_ESM.docx-0-Gene_Symbol
Genes (131): ABI3BP, ADGRB2, ALOX5AP, AMN1, ANKRD34C, ANO9, AP1AR, AREL1, ARID5A, B3GALNT2, C11orf21, CALML4, CARMIL1, CCDC191, CCR7, CD151, CD200R1, CD69, CD79B, CDCA7L, CEACAM1, CELF4, CGAS, CHRNA10, CHRNB2, CKMT2, CLDN18, CMTM7, CNOT8, CSNK2A3, CTNNA2, CTSG, CXCL11, CXCL8, DDRGK1, DEFA4, DPEP2, EFHC2, ELAPOR1, EPB42, EPHB2, F2RL1, FAM81B, FAM90A1, FBXO3, FLACC1, FOXB1, FSIP2, GCOM1, GFAP, GNS, HCAR3, HEG1, HHAT, HP, IFNG, IL18BP, IMPG2, ITGA5, ITGB1BP2, JAM2, KBTBD3, KCNA7, KIAA1217, LOC728392, LPO, LSM5, LZTFL1, MAN2B2, MARCHF11, MBD6, MED20, MGP, MMP8, MRGBP, MRPL39, MRTFB, NCBP2L, NPAS2, OAS1, OGN, OSTM1, PDE6G, PIGZ, PKP3, PLSCR1, PM20D1, PODN, PPP1R35, PRF1, PRSS36, RBBP8, REDIC1, RFPL4A, RFXAP, RHOJ, ROPN1, SART3, SCGB1C2, SEC11C, SERPINE3, SGTA, SIPA1L3, SLC24A3, SLC6A1, SLPI, SMCP, SMIM43, SNX20, SOX15, SPATA1, SPMIP4, SPTB, SRPK1, TAS2R8, TCHHL1, THTPA, TLDC2, TNFRSF25, TNFSF8, TRMO, VWF, YKT6, ZBED8, ZNF185, ZNF200, ZNF274, ZNF514, ZNF768, ZNF799, ZNF836

Column: 12931_2022_2182_MOESM6_ESM.docx-1-Target_of_lncRNA
Genes (107): ABCA8, ACP7, ADAMTS7, ADCY4, AGAP1, AGAP5, AGAP9, AKT3, ANKFN1, ANKK1, ANKRD9, ARL17A, ARL17B, BEST3, BMS1, CCR4, CECR2, COL19A1, CTTN, CYB5R5, D2HGDH, DENND1B, DNAH12, E2F3, EGLN1, EGR3, ELOVL7, ETNK1, EVA1C, EXPH5, FAM181B, FBXO17, FKTN, FLRT2, FOXN4, GABRG2, GCSAM, GVQW3, HBS1L, HDGFL3, HLA-DPA1, HLA-DQB1, HLA-DRA, IFIT5, IFT52, ITPRIPL2, JMY, KATNAL2, LOC100996709, LOC107984156, LRRC37A, LRRC37A2, LRRC37A3, LRRC53, MAP3K2, MIB1, MS4A10, NAALADL2, NBPF6, NCKAP1L, NLRP11, NOTCH2NLC, NUS1, OR1J1, PABPC1, PARP3, PGPEP1, PLPBP, POGZ, PPIF, PRKCQ, PROCA1, RIPK3, RNF130, RNF135, RPS18, RUNX1T1, SACK1D, SDCCAG8, SEZ6, SLC35C1, SLC39A10, SMC3, SMO, SOCS4, SOCS7, STON2, SYT17, TBC1D20, TMEM17, TRIM2, UVSSA, WDR73, YWHAQ, ZAP70, ZBTB11, ZFP42, ZFP64, ZMIZ1, ZNF106, ZNF404, ZNF540, ZNF568, ZNF571, ZNF780A, ZNF780B, ZSWIM8
